Paper: PMC8616924
Source: Rummagene, which extracts columns of genes from supplementary tables. Genes are given as human symbols even where the study used another organism, and not in the table's order.

Column: 41467_2021_27239_MOESM4_ESM.xlsx-Figure_1c-Unnamed_1; 41467_2021_27239_MOESM4_ESM.xlsx-Sup_Figure_1a-Unnamed_1
Genes (17): DCP2, NUDT1, NUDT12, NUDT13, NUDT14, NUDT15, NUDT16, NUDT17, NUDT18, NUDT19, NUDT2, NUDT21, NUDT22, NUDT5, NUDT6, NUDT9, RIGI
